Gene lists read by software from the paper's tables and supplementary files (Rummagene). Names were converted to human gene symbols, whatever the organism studied; row order is not kept.

Genes (910): CTSD SDC4 SUCO ULBP2 CD36 BSG CCN4 MVP PLEKHF1 ECE1 TKT CHST11 MACIR DKK1 EGR1 TMEM167A PON2 CLEC3B NYNRIN COL8A1 SERPINB7 NUSAP1 DUSP4 MEDAG MICAL2 DPP7 CD274 SLC27A1 SCOC IKZF2 COG6 BEX4 LRRC8D LZTS1 AMIGO2 GLUL B3GALT5 THBD GSTM1 SLC49A3 PLOD2 NGF RB1 PDGFRB BMPER TBX15 NEDD4 CRIM1 AXIN2 ANPEP NCEH1 AHRR ATP10A IRX3 ENG TUSC3 RAB13 CCND2 ABCA1 SNX9 B4GALT6 OLFM2 SYPL2 SHISAL1 MAN1A1 HOXC10 SIPA1L1 RAB5IF DLG1 ZCCHC24 UCK2 TENT5A CDC42EP3 NUPR1 MIDN GCNT1 ITIH5 SERPINB2 KATNAL1 SQOR CORO1B OXTR NRG1 MRAS LOX CYB5R3 ATP10D ABI3BP NDFIP2 DAB2IP PGRMC2 VAT1L ZWILCH UBXN6 SMAD9 ADAMTSL1 PRNP MAN2B1 RPS6KA2 BGN PAPPA2 MAP3K5 TRIM55 PCDHGA12 RHOBTB3 LYPD6 ST8SIA2 CDC42EP2 CAPG NABP1 DPP4 RTL5 FBLN2 AKR1C3 GYPC EHD3 SERPINF1 CSRP1 BTBD2 CBS CFL2 PDLIM5 TSC22D2 THRB PPME1 MLLT11 ANKRD6 GALNT14 IER3 RUNX1T1 EBF3 OLFML2A KIF23 PLCE1 MMP1 LRP11 NDRG1 AURKA RBM24 FGF2 HERC3 SVIL NEK7 SGCG CDK2 DCHS1 CPNE8 FCRLA FGF7 ENAH ROR1 FAM20C APLP2 ALDH1B1 MEOX2 HYOU1 SMYD3 NLN KRT18 EXT1 MEGF6 ZNG1A PSG5 WNT16 RACGAP1 COL15A1 MCAM FHL1 ZNG1E VEPH1 MCF2L HS6ST1 GLS MT-ND4L FBLN1 SWAP70 PRDX6 BNC1 VCL LTBP2 COLEC12 NKX3-1 OPHN1 DENND2A ARF4 ABTB1 EVL FAS P3H2 ADGRG6 ITPR3 HTRA3 ZNF521 TNFRSF10D MPRIP PLCB1 LOXL3 AMD1 HSPG2 TRIP10 COL6A6 MYPN LMCD1 MMP14 TRMT9B DYSF EEF2 STMN1 WDR45 ANGPTL2 UNC5B IFI27 BACE2 ADAMTS1 DEPTOR NRP2 EFNB2 SFRP2 DDIT4 PCDHGA5 LRIG1 KIF20A GLRB ANKRD13A HOXC4 OSR2 HAS2 ALDH1A1 PLCD3 DCN ALS2CL NOP53 MYBL1 ITGA6 PLEKHA2 ROBO2 HSD3B7 TIMM17A SCIN ENPP2 TNFAIP3 INKA2 ALPK2 RHOU NRIP3 FMNL2 FLRT2 PCDHGA10 KCTD4 LAMB2 LAMB3 LIMCH1 CALHM2 PDE11A OSBPL3 PLCB4 PAPPA TRO ARRDC4 SRGN ATP1B1 CRISPLD2 IL1R1 TBC1D4 CAVIN2 PLPP3 SLIT2 SCN9A SYNJ2 PACS2 VAT1 HMGA1 FZD4 TLE4 NGFR L1CAM EIF3C PLXND1 TNFAIP2 FOXF2 AEBP1 SEMA3A IL7R MFAP5 LGMN RPS2 PAWR DOCK10 NDRG4 HOXD10 ARHGEF5 LMO4 ARL6IP1 MN1 NTF3 LGALS3BP LMOD1 AKR1C1 ABCB4 OAS3 HSPA5 COL18A1 LUM HSP90AA1 DKK3 LIMA1 LITAF CABLES1 JAG1 MMP2 TRHDE SSX2IP TENM2 CCN5 C1R DNAJB4 SPHK1 GSTT2 CCDC14 CCNA2 ITGA1 ZFAND5 PLXNA2 CNTN3 LPCAT2 DMD APC PICALM CCNB1 POSTN SHROOM3 PDE4B KIAA1671 HLA-A CAP1 STK26 CTSB CD163L1 GRAMD2B LRRC32 FCGRT GREB1L MKX ZBTB47 HTRA1 PLXNA4 HOXC8 AP1S2 EPG5 GATA2 PLEC MSI2 TRPC4 NFKBIA ADAMTS2 CITED2 FIBCD1 TMEM41B ADM TMEM119 HSPA2 C12orf75 NOTCH3 DUSP10 SOCS3 CDCA7 ITGA11 CTSF STARD7 UCP2 CAMK2D LRRC2 NTNG1 GLT8D2 RBPMS PLPPR4 PFKL ARSJ SDC1 NUAK1 FRAS1 COL5A1 THBS2 SFRP1 TBX5 CBX1 TMEM132D SDC2 CTPS1 YWHAG EFEMP1 MET STARD5 FBXO32 THNSL2 EIF4E3 MGAT5 AIG1 METRNL DOK5 ZBTB18 PNMA2 GPR153 SSC5D PTPRB CCNH NPTN ST3GAL1 GALNT10 ENPP1 PHLPP1 IFFO2 ADAM19 STK32B MOSPD2 ARL4C FAM180A ID2 SLC38A5 CDH8 TXNRD1 TNC RGMB ADAMTS7 SGTB GPM6B TBC1D9B GPR176 CFH A4GALT AKR1C2 SPON2 EZR BDKRB1 ZYX NCAM1 CRACR2A PARVB SLC4A4 COL11A1 PDE7B FEZ1 APOL1 DIRAS3 DRP2 KCNJ8 RFLNB COL6A2 RAP1B CNST RAB3B STEAP3 FOSL1 AP2A2 GDNF RARB GPX1 NPEPL1 HOXC9 SNED1 LYNX1 EPAS1 TEAD1 MPZL1 FAM167A CDH2 JCAD HK2 INHBB PDCD1LG2 ALCAM RUNX3 FASN HOXC6 MAP2K2 ELL2 DENND5B STC1 PRSS23 RASA3 VEGFC ZFP36 NDNF TRIOBP ESM1 CALD1 AKAP6 CTHRC1 OSR1 ZNF608 SH3GL1 ANP32E NREP MASP1 LRRC17 LIPA MKNK2 GPRC5A CAP2 SMIM43 QPRT RIPK4 SDC3 CSPG4 GBP5 COL7A1 FLCN PRUNE2 SLC7A8 CKAP2 MAFB MEST RASA1 ADAMTS14 FST RPL13A PRELP PADI2 SLC35G2 PRPS1 PODN HMGB1 CPNE7 DIO2 PARP8 ZFPM2 TIMP3 SERTAD2 GGH EIF3CL ABHD4 RIMS1 TSLIG3A BCAT1 MOCOS MGST1 C1S INSIG1 PCDHGA3 NRIP1 COXFA4L2 CADPS TAF13 PROS1 USP13 PTGIR RPL18A RAD23B RAPH1 CYP1B1 LMNA ALDH1A3 SORCS2 MOXD1 SYNPO H1-0 CCDC85C FOXF1 CDH6 SDK2 NEURL1B SSTR1 TPT1 EFHD1 SBSN PAX8 CXCL12 CASP10 MYO1D MLPH ACTA2 TTK F3 NIBAN2 MOK MMP15 RAB11FIP1 ACP5 EPHA4 NPR3 EDN1 PML CDA KIAA1958 NDP COL1A1 CCBE1 DCLK2 PLP1 GRIK2 PTTG1IP CDH13 CCDC71L NXPE3 PCDHGB7 AKAP12 LGR5 RASSF2 XPC STC2 SCD5 APCDD1L P4HA3 SLC25A6 SULF1 RNF152 SYTL2 ANGPT1 MAB21L1 AJUBA LHX9 EVI2A FIBIN WEE1 DAAM2 KLF5 MAPK8 DPT TNXB TMEM45A PALS1 CFB HACD2 GPR68 PLK2 DEPDC1 LYPD6B HSPB6 CEP55 IL6 ZNF334 POU2F2 PTGS2 SH2D4A SEMA3D GFRA1 TSPAN13 EMC1 HNRNPA3 SCRN1 OLFML3 MXD4 COL16A1 IGF2BP1 PSAP SEL1L3 VMP1 TLL2 FRMD3 ABLIM3 DNM1 P4HA1 COL3A1 RNF150 BDNF ADIRF HOXB3 APOD SLC8A1 PAX3 PTGFRN EHD2 LIMK1 SIPA1L2 RCN3 NOMO3 ITGBL1 ADGRL2 MSC GPNMB ANGPTL4 ZNF793 AMIGO1 UAP1L1 JUNB EFNA5 LRRC15 BMP1 MAP3K7CL ODF2 SELENOP FAT3 IFI16 KLF4 AQP1 CARMIL1 SSR1 FTSJ1 FKBP8 YBX3 SORT1 PTGS1 PMEPA1 LRRFIP2 ZNF385D SERPING1 GPR137B PITPNM3 CPXM2 SPP1 IGFBP5 ACKR3 TBC1D8 AOX1 GALNT6 LTBP4 ERAP2 MACROH2A2 NPTX2 DDIT4L EGFR MAMDC2 ABCC9 LACC1 DCBLD2 MT-ATP8 TOM1L2 CPS1 LTBP1 HCLS1 FNBP1L CDC42EP1 PKIG HOMER2 GCNT4 MARCKS DKK2 HERC4 SCUBE3 KRTAP1-5 KCND3 NPC1 MYC B4GALNT1 LAMA4 PPP1R12A KIF18A NEGR1 XYLT1 ZFP36L2 NBL1 SLC5A3 TSPYL4 SERPINE2 PTX3 PLXDC2 LONP1 S1PR1 C1QTNF1 CPE TSHZ2 SQSTM1 LPXN CH25H ABLIM1 CD44 CARD6 EMX2 BMERB1 ITGA2 PRLR RBMS2 PEAR1 ACSS3 ADD2 NTRK2 WNT5B TOX FAP PRC1 DAB2 PHLDB2 VDR SH3BGRL ERRFI1 SYT1 ZFP36L1 ITGB3 NEFM HSPB7 MTSS2 UAP1 AMZ1 DLX1 GRAMD1C STK24 EPB41L3 TUFT1 CADM4 PEG10 GNG2 TMEM263 HLA-B PFKP SLCO3A1 HLA-DPA1 HLA-DPB1 SCG2 PSG4 TGFBR3 SRP9 SEMA5A SPOCK1 ARSB DDAH1 CTSK NR2F2 ADGRG1 INHBA SCARB2 PTGER3 MAP3K20 LOXL4 NLGN1 OGFR CYCS COL8A2 SVEP1 ACTC1 PFN2 FLNB TFPI2 JPH2 ANLN CRLF1 BAALC STEAP1 MMP3 TP53I11 ARMC9 LGALS9 FGF5 MLEC PODXL RIN3 LIN7A FGF14 TMEM35A EMP2 SSR3 STMN2 SYNPO2 COL6A1 ANKH TMTC1 ANXA1 LMO7 ENPP4 LDB2 TRPV2 HAPLN1 CHST15 OLFML1 COMP PORCN GREM2 ZNF395 PCDH18 ERBIN SRSF3 PLAT TES PTGIS RNH1 WWC2 IL20RB NLRP1 NFATC4 RDH10 ITGA8 GRN SH3D19 LRP3 TMEM245 CYP26B1 NID2 HMGB2 ACKR4 TFAP2C CLEC2B PI16 DPYSL3 CHN1 SGIP1 APCDD1 KCNJ15 EBF2 MALL VASN MYO10 WASF3 MBNL2 COL5A3 SHTN1 NUCB1 GAS7 DAPK2 ELN PIP4K2C LIF CEMIP2 CD4 TLR4 NFATC2 CTSC ADAMTSL4 ARHGEF2 FSTL3 WFDC1 GABBR2
Column: 439_2024_2708_MOESM3_ESM.xlsx-DEGs-Gene_name

Paper: PMC11576897
